Paper: PMC7275116
Gene lists read by software from the paper's tables and supplementary files (Rummagene). Names were converted to human gene symbols, whatever the organism studied; row order is not kept.

Column: mmc3.xls-DEG-fdr_less_than_0_05-gene_symbol
Caption: with OA FLSs (Figure 3A; for all DEGs present in the individual samples, see **Data S2**)  Data S2DEGs between RA and OA FLSs by mRNA Sequencing
Genes (105): CTAG2, DSP, TENT5C, CNTN1, PLEKHA7, LRRC61, CCN6, EFNB3, CLU, CPA4, CHDH, ANGPTL7, TSPAN8, PDLIM3, EDIL3, EDARADD, NFE2L3, LIPG, SEZ6L2, STMN3, C5AR2, SULF1, CILP2, TRIM7, IGFBP3, INMT, DOCK8, SLC7A8, ERG, SERPINA1, ST8SIA5, PIWIL2, MMP13, TBX4, NRN1, SYNPO, NGEF, NPTX2, BATF, PLA2G7, PTGDS, PLEKHG3, KRT19, FGD5, BCHE, BATF2, ST6GAL2, NTNG2, FMN2, LGI2, ARAP2, GJB2, KIF26B, CELSR1, SSTR1, C1QA, F2R, P3H2, TRIM14, CHI3L1, CD84, MIA, NEFL, DGKG, RPS6KA1, GFRA1, LGR5, SH3TC1, ZG16B, HPSE, PKN3, CHST6, NEBL, KIAA0040, CHRNA7, STAB1, PALD1, A2M, COL4A5, C1orf115, MARCO, DEPP1, B4GALNT3, SHISA3, SPTBN2, MAFB, SLC26A4, HAPLN1, ADGRG6, JCHAIN, GPAT2, PLPP4, PLXNA2, H3C3, CD79B, DNM1, SLPI, DMKN, MFAP2, UCP2, OSR2, H3C8, BARX1, PENK, PPP1R13L

Column: mmc3.xls-DEG-fdr_less_than_0_05-ENSG
Caption: with OA FLSs (Figure 3A; for all DEGs present in the individual samples, see **Data S2**)  Data S2DEGs between RA and OA FLSs by mRNA Sequencing
Genes (104): PLA2G7, TSPAN8, SULF1, ST6GAL2, H3C8, CHDH, CTAG2, CNTN1, PPP1R13L, PLXNA2, F2R, MAFB, BATF, SLC7A8, EDIL3, P3H2, CCN6, PENK, GJB2, PIWIL2, HAPLN1, KIAA0040, ARAP2, CLU, STAB1, FGD5, COL4A5, SEZ6L2, LRRC61, CPA4, NPTX2, C1QA, NRN1, CILP2, SH3TC1, SLPI, NEBL, RPS6KA1, BCHE, NEFL, PTGDS, UCP2, MIA, NFE2L3, C5AR2, SERPINA1, ERG, KRT19, DOCK8, DMKN, DEPP1, B4GALNT3, CHI3L1, SLC26A4, SPTBN2, LIPG, ST8SIA5, SHISA3, TBX4, BARX1, CHRNA7, JCHAIN, TRIM14, C1orf115, PALD1, EFNB3, PLEKHG3, CHST6, IGFBP3, MARCO, PLPP4, SYNPO, PKN3, ADGRG6, ANGPTL7, DSP, OSR2, BATF2, KIF26B, STMN3, PDLIM3, ZG16B, FMN2, DNM1, LGR5, CD84, CD79B, EDARADD, INMT, DGKG, MMP13, TENT5C, LGI2, HPSE, PLEKHA7, GFRA1, MFAP2, NTNG2, TRIM7, SSTR1, NGEF, A2M, CELSR1, GPAT2
